Paper: PMC4219655
Gene lists read by software from the paper's tables and supplementary files (Rummagene). Names were converted to human gene symbols, whatever the organism studied; row order is not kept.

Column: v1.xml-Table_7-Gene
Genes (7): ANKRD13B EML2 NCK2 PCDH15 UBE2D4 PCDH9 UBE3C

Column: v1.xml-Table_8-Gene
Genes (10): MPV17 CTNNB1 PCDH15 ADCY4 CPNE3 MMP16 EML2 WWP1 NCK2 RASAL2
